Paper: PMC8322473
Gene lists read by software from the paper's tables and supplementary files (Rummagene). Names were converted to human gene symbols, whatever the organism studied; row order is not kept.

Column: mmc1.docx-1-Gene
Genes (23): ALK APC ATM CDKN2A EGFR ERBB4 FBXW7 GABRB2 GNAS KDR KRAS MET MSH6 MTOR NF1 NF2 PIK3CA PTEN SMAD4 SPTA1 TP53 TRAF7 VHL

Column: mmc1.docx-2-Gene
Genes (24): ALK APC ATM CDKN2A CTNNB1 EGFR ERBB4 FBXW7 FGFR1 GABRA1 KRAS LZTR1 NF1 NF2 NOTCH1 PIK3CA PTEN RB1 RET SEMA3E SMAD4 SPTA1 TP53 VHL
